Paper: PMC11371874
Source: Rummagene, which extracts columns of genes from supplementary tables. Genes are given as human symbols even where the study used another organism, and not in the table's order.

Column: 12265_2024_10482_MOESM1_ESM.pdf-0-Target
Genes (7): SELL, CD19, FAS, CD4, PTPRC, CD44, SDC1
